Paper: PMC12334686
Gene lists read by software from the paper's tables and supplementary files (Rummagene). Names were converted to human gene symbols, whatever the organism studied; row order is not kept.

Column: 41419_2025_7926_MOESM1_ESM.xlsx-Gene_List_Human_Autophagy_Data-Symbol
Genes (221): AMBRA1 APOL1 ARNT ARSA ARSB ATF4 ATF6 ATG10 ATG101 ATG12 ATG13 ATG14 ATG16L1 ATG16L2 ATG2A ATG2B ATG3 ATG4A ATG4B ATG4C ATG4D ATG5 ATG7 ATG9A ATG9B ATIC BAG1 BAG3 BAK1 BAX BCL2 BCL2L1 BECN1 BID BIRC5 BIRC6 BNIP1 BNIP3 BNIP3L CALCOCO2 CAMKK2 CANX CAPN1 CAPN10 CAPN2 CAPNS1 CASP1 CASP3 CASP4 CASP8 CCL2 CCR2 CD46 CDKN1A CDKN1B CDKN2A CFLAR CHMP2B CHMP4B CLN3 CTSB CTSD CTSL CX3CL1 CXCR4 DAPK1 DAPK2 DDIT3 DIRAS3 DLC1 DNAJB1 DNAJB9 DRAM1 EDEM1 EEF2 EEF2K EGFR EIF2AK2 EIF2AK3 EIF2S1 EIF4EBP1 EIF4G1 ERBB2 ERN1 ERO1A FADD FAS FKBP1A FKBP1B FOS FOXO1 FOXO3 GAA GABARAP GABARAPL1 GABARAPL2 GAPDH GNAI3 GOPC GRID1 GRID2 HDAC1 HDAC6 HGS HIF1A HSP90AB1 HSPA5 HSPA8 HSPB8 IFNG IKBKB IKBKE IL24 IRGM ITGA3 ITGA6 ITGB1 ITGB4 ITPR1 KIF5B KLHL24 LAMP1 LAMP2 MAP1LC3A MAP1LC3B MAP1LC3C MAP2K7 MAPK1 MAPK3 MAPK8 MAPK8IP1 MAPK9 MBTPS2 MLST8 MTMR14 MTOR MYC NAF1 NAMPT NBR1 NCKAP1 NFE2L2 NFKB1 NKX2-3 NLRC4 NPC1 NRG1 NRG2 NRG3 P4HB PARP1 PEA15 PELP1 PEX14 PEX3 PIK3C3 PIK3R4 PINK1 PPP1R15A PRKAB1 PRKAR1A PRKCD PRKCQ PRKN PTEN PTK6 RAB11A RAB1A RAB24 RAB33B RAB5A RAB7A RAC1 RACK1 RAF1 RB1 RB1CC1 RELA RGS19 RHEB RPS6KB1 RPTOR RUBCN SAR1A SERPINA1 SESN2 SH3GLB1 SIRT1 SIRT2 SPHK1 SPNS1 SQSTM1 ST13 STK11 SUPT20H TBK1 TM9SF1 TMEM74 TNFSF10 TP53 TP53INP2 TP63 TP73 TSC1 TSC2 TUSC1 ULK1 ULK2 ULK3 USP10 UVRAG VAMP3 VAMP7 VEGFA VMP1 WDFY3 WDR45 WDR45B WIPI1 WIPI2 ZFYVE1

Column: 41419_2025_7926_MOESM1_ESM.xlsx-Venn_diagram_intersection_genes-Only_Down_regulated_genes
Genes (138): ABCB1 ADORA2A ANKRD34B ANXA1 APLN ARHGAP20 ART3 ATF3 C1QC CCL23 CCL3 CD101 CD163 CD22 CD83 CELF1 CENPW CLSPN CPXM1 CREB5 CSPG4 CSRP2 CTSV CXCL10 CXCL11 CXCL8 CYP19A1 DHFR DLX2 DNAJB5 DPCD DPF1 DUSP1 DUSP5 DUSP8 EFNB2 EMP1 ENPP1 EOMES EPHB2 EPSTI1 ERICH4 ESCO2 ETV7 FAM111B FAM81A FGF2 FLT1 FSD1 FST GABBR2 GBP5 HSD11B1 IFI27 IFI30 IFI44 IFI44L IFI6 IFIT1 IFIT3 IFITM1 IGFBP3 IGFBPL1 IL23A IL4I1 ISG15 ISG20 JUN KCNE1 KCNJ2 KCNK13 LPXN LURAP1L LY6E LYZ LZTS3 MAFB MAMLD1 MINDY4 MKKS MSC MX1 MYBL2 NCF1 NEXN NPR1 NPTX1 NRCAM NRP1 OAS1 OAS2 OAS3 OASL OLAH PAPSS2 PCDH1 PCDH17 PCDHA12 PCOLCE2 PHLDA1 PHLDA2 PLIN2 PLK2 PRKAR1B PRR16 PRSS23 PSMC3IP PTGER3 PTX3 RASGRP3 RBM24 RBP4 RBPMS2 RCAN2 RND3 S100A12 S100A8 S100A9 SDC1 SEMA3D SIGLEC1 SLAMF7 SLAMF8 SPP1 STAT1 TAGAP TBXAS1 TCN2 TIPE3 TK1 TMEM200A TNFRSF12A TREM1 TRIB2 TRIM22 TUBB3 UPP1 USP18

Column: 41419_2025_7926_MOESM1_ESM.xlsx-Venn_diagram_intersection_genes-Only_Autophagy_related_genes
Genes (219): AMBRA1 APOL1 ARNT ARSA ARSB ATF4 ATF6 ATG10 ATG101 ATG12 ATG13 ATG14 ATG16L1 ATG16L2 ATG2A ATG2B ATG3 ATG4A ATG4B ATG4C ATG4D ATG7 ATG9A ATG9B ATIC BAG1 BAG3 BAK1 BAX BCL2 BCL2L1 BECN1 BID BIRC5 BIRC6 BNIP1 BNIP3 BNIP3L CALCOCO2 CAMKK2 CANX CAPN1 CAPN10 CAPN2 CAPNS1 CASP1 CASP3 CASP4 CASP8 CCL2 CCR2 CD46 CDKN1B CDKN2A CFLAR CHMP2B CHMP4B CLN3 CTSB CTSD CTSL CX3CL1 CXCR4 DAPK1 DAPK2 DDIT3 DIRAS3 DLC1 DNAJB1 DNAJB9 DRAM1 EDEM1 EEF2 EEF2K EGFR EIF2AK2 EIF2AK3 EIF2S1 EIF4EBP1 EIF4G1 ERBB2 ERN1 ERO1A FADD FAS FKBP1A FKBP1B FOS FOXO1 FOXO3 GAA GABARAP GABARAPL1 GABARAPL2 GAPDH GNAI3 GOPC GRID1 GRID2 HDAC1 HDAC6 HGS HIF1A HSP90AB1 HSPA5 HSPA8 HSPB8 IFNG IKBKB IKBKE IL24 IRGM ITGA3 ITGA6 ITGB1 ITGB4 ITPR1 KIF5B KLHL24 LAMP1 LAMP2 MAP1LC3A MAP1LC3B MAP1LC3C MAP2K7 MAPK1 MAPK3 MAPK8 MAPK8IP1 MAPK9 MBTPS2 MLST8 MTMR14 MTOR MYC NAF1 NAMPT NBR1 NCKAP1 NFE2L2 NFKB1 NKX2-3 NLRC4 NPC1 NRG1 NRG2 NRG3 P4HB PARP1 PEA15 PELP1 PEX14 PEX3 PIK3C3 PIK3R4 PINK1 PPP1R15A PRKAB1 PRKAR1A PRKCD PRKCQ PRKN PTEN PTK6 RAB11A RAB1A RAB24 RAB33B RAB5A RAB7A RAC1 RACK1 RAF1 RB1 RB1CC1 RELA RGS19 RHEB RPS6KB1 RPTOR RUBCN SAR1A SERPINA1 SESN2 SH3GLB1 SIRT1 SIRT2 SPHK1 SPNS1 SQSTM1 ST13 STK11 SUPT20H TBK1 TM9SF1 TMEM74 TNFSF10 TP53 TP53INP2 TP63 TP73 TSC1 TSC2 TUSC1 ULK1 ULK2 ULK3 USP10 UVRAG VAMP3 VAMP7 VEGFA VMP1 WDFY3 WDR45 WDR45B WIPI1 WIPI2 ZFYVE1
